Paper: PMC7679990 (part 3 of 4)
Gene lists read by software from the paper's tables and supplementary files (Rummagene). Names were converted to human gene symbols, whatever the organism studied; row order is not kept.

Column: 13073_2020_799_MOESM4_ESM.xlsx-TBL_REH_G1_TK-gene
Genes (379): UBE2T EME1 PCNA LRR1 H2AZ1 CYB5B COQ4 ANTKMT DTL CCDC167 CWC27 CCDC34 CD79B TSTD2 MED27 LAP3 NCAPG ACYP1 MCM10 CASP3 MZT1 CSTF2T RPL39L UBE2D2 RUVBL2 SAE1 RPL36A H2AC6 MED8 EIF3J CLSPN CCM2 RPS28 DRICH1 SRSF2 UROD IDH2 CLIC1 HSPBP1 C21orf58 HYI MTPN UBA5 MAD2L2 HMGB1 NMT1 NRM CKLF DEK COX6C USP10 RPL35A IRF3 ZGRF1 ATP5MK CRIP1 TOP2A USP1 NDUFA3 HNRNPDL MYBL2 NLRC5 ABCF2 LSM4 TMEM258 NME1-NME2 BRMS1 RPL22 CENPM PAM16 CCNDBP1 U2AF1 TMEM97 MNAT1 CTU2 RPS27 RPS29 CCNA2 LSM3 CWC25 HSPH1 HELLS MCM5 EXOSC9 HNRNPD ROCK2 ALKBH4 ACAT2 STX8 TYMS ROMO1 CDK1 SAAL1 NCOA4 ATP5PD SGO1 RPL37A SCAMP2 DCXR KCMF1 EIF5 EXOSC8 RPL17 MIF4GD CTDSPL2 CEBPG SF3B4 NUF2 E2F1 GINS2 DNAJC9 EBAG9 RBM42 BLMH PTTG1 POP7 CALCOCO2 SNRPB ATP5ME HNRNPA2B1 MAGOH SAT2 ATP1A1 PFKM ASF1B CDC45 LAPTM5 MAPK9 SCCPDH PAXX HLA-A NDUFB5 TOR3A MND1 MRPL3 FTL DEGS1 SLIRP ATAD2 C12orf75 CENPH RPA1 CD19 CGAS CDC20 IFI27L1 ITGB3BP ZNF730 GALNT1 SSR4 MBD4 ILF2 FEN1 IWS1 HLA-DPA1 MTX1 STMN1 RPS25 BRWD1 SAC3D1 PKM TCL1A SRSF3 SFXN1 LDHB ATF5 NDUFAF1 EEF1G SMC2 UNG RRM1 TSPO NDUFB1 PPIH STK24 PSMC3IP HMGB2 FBXL12 RIC8A ORMDL2 TMED9 RNPS1 NASP CDCA7L ANP32A CEP57L1 NFU1 NUSAP1 CPSF3 PPIG SNRPA1 RRM2 RAE1 VRK1 SNRPD3 CCNB2 CKS1B HSP90AA1 FUS KHDRBS1 AKAP13 YEATS4 KRTCAP2 RPL34 TDG DSCC1 HLA-B RIOK1 MCM3 MELK VAMP8 RBX1 NDUFA1 RAD51AP1 RPS10 ANAPC11 KIF22 ATOX1 IBTK TUBB RNASEH2B SMS IL7R TK1 DTNBP1 RPL38 TMEM106C H2AZ2 RAC1 DNAJC4 ZNF292 CCT7 MRPS11 NFKBIA RNASEK XRCC6 RMP64 GPN1 H1-10 RFC2 ACD SNAPC1 LSM6 CDK5RAP3 CDT1 RPS26 SNRNP27 HNRNPF MIF CRYZL1 SNRPG MRPL46 ANXA5 PGP FH CCND3 ELOF1 KIF20B CHTF18 MED21 HNRNPR MCM7 H2AC18 CENPK SNRNP25 SLBP RPL36 PDCD11 EIF2B5 HIRIP3 NUCKS1 RBBP6 HNRNPK RPL39 TUBA1B ORC6 VPS36 CCNB1 CENPW ZFR HMGN2 TPT1 RFC4 ZCCHC17 ZWINT CSNK1A1 NR3C1 TERF1 SEPTIN1 RPIA SNRPE DUT NSUN2 GMNN MIS18A RBBP7 CENPV HAT1 UBE2C ZNF771 RPL41 C1QTNF4 COX7C ERO1B RPS21 GET3 UBAP2 BARD1 BUB1B ATP5F1E CSK AZIN1 FAM50A PET100 EIF2AK2 AIP DDX39A CDCA5 SRSF11 CASP8AP2 MYL12A CFAP68 SMC4 H3-3B CENPU NTPCR SIVA1 SRSF7 BCL2L12 HERC2 RNASEH2A CENPF RPA3 ANP32B ACOT13 EIF1 ZC3H13 UQCC5 PRPF19 BLOC1S6 PTOV1 NSFL1C MRPL39 CDC6 CBX5 CD81 PEF1 GGA2 NONO MAD2L1 RAD54L DR1 RMI2 BIRC5 H2AX API5 TBPL1 ZFTRAF1 SKA2 CXCR4 CTNNAL1 PPP2R1A CDIPT RPS20 SNRPC CDK11B PRCC EXO1 MED30 SHROOM3 CDKN3 PPIA MORF4L1 GRAMD1A MT-ND3 RPL37 MCM6 RPS24 UBE2V1

Column: 13073_2020_799_MOESM4_ESM.xlsx-TBL_REH_G2MS_TK-gene
Genes (256): PSMB3 RCSD1 COMMD2 PKM RPLP2 EIF3J GDI2 NDUFB9 SLC25A5 XRCC6 NAA20 RPL39 MRPS12 RPL6 NCOR2 COX4I1 KRTCAP2 GNG11 ORC4 STRBP IL7R ANKRD36C TPT1 NAA38 TNFRSF10B CORO1A ETFA HSP90AA1 HNRNPDL SET RPL38 RPL17 AURKAIP1 DNTT AHSA1 FDFT1 ATP5PO MT-ND4L SRSF3 RPL37 HMGN2 GABARAPL2 HSPA8 HNRNPK RPL37A BAZ2A UROD SLIRP RPL13 RUVBL2 NEDD8 RPL22 RPL36A GLYR1 HDAC2 TOP2A COX6C CAPZB CMSS1 C12orf75 TPM4 RPS6 NDUFB11 BANF1 HILPDA CRIP1 HLA-DRB1 HSD17B10 RPS28 NME1-NME2 TLE4 EEF1D GMFG SOX4 TAFA1 LAMTOR4 PET100 LDHB YWHAE NHP2 NDUFS7 RPL41 EMC6 CYC1 SF3B6 AKR1B1 RPS26 DYNC1I2 TOMM5 SLIT2 ATP5PB MAP4K4 PTMA NDUFA1 H2AZ2 ZNF22 CNOT7 RPS27 QRSL1 PPP1CA CD79A RPL4 TMA16 TMEM258 AP2S1 HNRNPC NOSIP WDR1 SRSF2 PAK2 TECR HNRNPD MT-ND3 SF3B4 EIF1 DPYSL2 VCP RPS20 RPL34 DUSP1 PSMB6 CARHSP1 RPS10 FUS SKP1 PAM16 RPS9 UHRF1 CDK2AP1 CSK CHURC1 RSRC1 RANGAP1 SNRPB EMG1 DUSP6 NOP56 KTN1 ABCF1 RNF34 DCTN3 HLA-B ATP5MK NMT1 CD81 ZNF626 TUBA1B H3-3A ATP5ME CHCHD2 TK1 MIF CBX3 YWHAB NUCLEOLIN RBIS TUBB PPIG GNL1 POLR2G CD79B HDAC1 GAR1 C8orf33 TIMM44 TMA7 B2M MCM6 NDUFA3 MORF4L1 SMC1A ATP5F1A PCMTD2 RPS29 HNRNPF GSTO1 HPGD TRAPPC1 FEN1 UQCRQ STMN1 HNRNPA2B1 RBM3 U2AF1 RPA1 UQCC1 PPIA CCT7 PA2G4 SH3BGRL3 ACTG1 DCXR MCM7 NDUFB1 ATP5F1E LTV1 TRMT112 MME PNP MZT2B NDUFC1 EIF2S2 GNB2 ADRM1 SF3A3 EIF3F PPP5C NELFE SON CCND3 BUB3 DDX39A ANAPC16 COX7B CIAPIN1 H4C3 NUSAP1 RALY HNRNPM MRPL4 UBE2V1 EDF1 ARPC1B RPL36 TNRC6A COX7C TMSB10 SAE1 RNASEK EID1 FBL ATP5F1B NDUFB10 FXR1 SERBP1 H3-3B MEF2C BTF3 RPS25 ROMO1 MYL6B OST4 FTL METAP2 IGLL1 CCNC R3HCC1 MAGOH RPS21 RPS24 VAPA VPREB3 SRRM1 BIRC5 ATIC CDK11B

Column: 13073_2020_799_MOESM4_ESM.xlsx-TBL_REH_G1_XR-gene
Genes (746): IRF2BP2 THYN1 CDK9 CEPT1 SSH2 SLC25A29 BPTF TMEM258 SWAP70 CELF1 GADD45B SMAP1 MDM2 MKRN1 MTPN TIGAR CCNDBP1 IL7R CDC50A CTSD GMPS RMP64 PRKRA RPL35A KRTCAP2 EEF1E1 MRPS27 NUCLEOLIN CARD16 TAF1D GRWD1 ROGDI DEF8 PDIA4 PEBP1 HDGF KDM5B SPCS2 ASTN2 TMEM263 SLIRP NEMF CIRBP WEE1 TMSB10 ICAM2 TSEN34 EIF2S2 MRPS9 THAP7 GRHPR EIF4E RPL28 GGA2 ECSIT RPL36A STMN1 EVI2B FDFT1 TRIR XRCC5 SF3B4 FTL PDIA6 CTSL REEP5 GCC2 RACK1 SKP1 TNFRSF14 MOCS2 EID1 SKAP2 MAZ MRPS34 FDPS APRT CDC42SE2 ATP1A1 ORC6 MS4A1 SQLE PAX5 CKS1B H1-0 NCF4 H2AZ1 NACA IFI35 SZRD1 CAMK2N2 CFAP36 SMIM8 NDC80 TMA7 SNRPG CHI3L2 MDM4 BCL7A SAE1 ACOT2 PPM1G ARPP19 UNG RBBP6 ITM2B NRTN GCSH YWHAG HNRNPA1 SECISBP2 BAG1 COPS3 STX8 DZIP3 FADS3 DEK PRPS2 SPTBN1 UQCRQ MDH1 CIITA SEPTIN1 TAF15 MAML2 ARF1 REX1BD BAX CDK2AP1 MIF4GD RPL36 NDUFB4 MICOS10 OARD1 MAT2B IDH2 TM9SF3 GPX4 ORMDL2 CCNB2 CSNK1A1 ZFPM1 PGK1 SMIM20 CD70 RANBP1 CFAP97 NAT9 CD63 CDCA7 FAM89B MMAB IKBIP CDK6 CCDC71L VPREB3 CDS2 ATP5MK CFDP1 CREG1 RPL8 JMJD1C GAPT SEC31A HLA-B ZNF292 PRDX2 SDF4 NDUFA1 SRP72 CCS TOP2A MYCBP TRIM22 ATP2B4 HNRNPF SLBP PRDX1 SFSWAP CCNG1 DNAJA3 PPP3CC PGRMC2 SERBP1 BLZF1 RPS28 MRPS33 TMT1A RPS5 CERS2 YBEY BTF3 COX7B UNC119 UTP6 CENPF RNASEH2B HINT1 PGRMC1 LTA4H EBPL TMF1 PAQR4 RPUSD1 NT5C ANAPC16 CYCS PTP4A1 PRMT1 HDAC2 API5 MT-CO3 TRABD ATP5ME HERC5 PRXL2A RPS7 SMC4 TKT PHF5A ECI2 MLST8 ARLN VPS28 ORAI1 MARCKSL1 NEGR1 CMBL PHPT1 POLR2L DENND6B TERF2 FIS1 JKAMP PDE7A CCDC107 SRSF10 TRMT61A GINS2 PNRC1 SVIP TRIAP1 TRA2A PIK3AP1 TPST2 PTPRK GTF2H5 SNRPA1 ARHGAP15 EMB CHD2 VEGFB CNOT1 TAGLN3 ALOX5AP TNFRSF10B STOML2 KLHL23 FADS2 HMGB3 NDUFS5 FAU ZNF581 SORL1 NPM1 FHL1 HNRNPK PCCB SRSF7 GLO1 DENND2D CD72 CARS1 CCDC102B MAGOHB RAC3 ZMYND19 NDUFAF1 NOTCH1 DDT SAT1 CSK FAIM HLA-DRA CNOT8 PSMD8 RDH13 MED31 COX6A1 YWHAE GSTO1 CALCOCO2 HNRNPM CCT5 VBP1 MPHOSPH6 PRKCB EBNA1BP2 NT5C3B BSG TMEM50B SUPT16H HMCES MBD3 ENO1 METTL23 NTPCR LY96 PIGW TRIM38 RPL41 RPS6KA1 CD58 CHMP2B GNL3 SP110 MIB1 DCTN6 TNFSF9 COIL RNF167 ASS1 RTCA COX4I1 UBE2Z UHRF1 GALNT7 CMSS1 STAMBP ASF1B NGDN SUDS3 EIF4A2 RPL38 NUSAP1 FAM50A PRPF3 RUSC1 SSR1 TRAPPC1 ZBED11 LAPTM5 LGALS3BP PPP1R14B MSMO1 SENP6 MCM5 RABGGTB GALNT2 SMCO4 INKA2 C1QBP EXOSC7 UQCRH FBXL5 CLEC2B TNNT1 UGT3A2 PYHIN1 YME1L1 GADD45A CCDC32 DOK3 SATB1 GAPDH SH3BGRL NDUFAB1 COX8A SIGIRR PHLDA3 SRM UTRN NASP PSMC1 TUBA1B ILF2 CWC25 MRPL15 COMMD6 PPP1R10 BTF3L4 PLEKHB2 CZIB LDHB DR1 PPP4R3A HIKESHI CUTA BCL10 YWHAQ KIF20B GMNN GPX1 DNTT ACADVL ZC3H11A SMIM11 CLSPN PTPMT1 PRDM2 RPS21 USP16 YIPF4 WDR76 TBCC RPL37A TPT1 VDAC2 MCM7 EIF4EBP1 MYH9 MYL6 CCDC85B CCT8 EIF4A1 SUMO2 RPS10 OFD1 MCM3 IFT22 ZMAT3 DNAJB2 H3-3A CD37 MPST HCLS1 ZWINT HNRNPAB ANKRD9 SMC2 TMEM68 PTPRE PPCS GRB2 FBXO22 RSBN1 TLE5 TOMM40 HLA-DQB1 PKN2 RPL11 YBX1 CFL1 GLRX5 UHMK1 PPA1 CCDC90B EBP SNRPF MRPL36 DDX6 YARS1 TUFM LRRC40 NRAS COQ4 TTC19 GLRX3 SLU7 XPC RPS11 DTNBP1 OLA1 RPS29 CCT4 NME1-NME2 POU2AF1 QRSL1 ALDH5A1 MDK RPS19 WASF2 APOBEC3H RPS8 CEP57L1 FDX1 H1-10 CAPNS1 ANKRD49 GRN ATP5MC3 XRCC6 RUNX1 BIRC5 JAK1 TACC3 PFN1 IGSF10 SCAMP2 AEN SUMO1 LEF1 CMTM7 AFAP1L2 TCP1 HSPE1 ZNF385A SARAF PSD3 NME4 NCOR2 IBTK C12orf76 ITGA4 RBM38 GNG11 HMGN1 GNG5 PLK2 H4C3 ACTA2 AKAP12 TECR SMIM14 COXFA4 CTNNAL1 BAG5 DPM3 CENPV RRM2 PLAC8 CLINT1 CBX3 SAT2 DHCR7 ASCC3 TMEM59 ATP5F1B NDUFAF8 NUDT15 DSC3 MED4 DCTPP1 VMA22 LEPROTL1 SMS HAUS1 MRPS15 NSFL1C COPA NCAPG RPL23A GGCT ZFTRAF1 CDK1 NICOL1 KIAA1586 SNRPB PRDX5 CMTM8 BLOC1S2 ELF2 ARMCX3 DDX55 RMDN1 RPS27L TMSB15B GPN1 SYTL1 PHB1 HLA-DMB ATF5 CYRIA RIC8A FABP5 EAF2 SPG7 HOMER3 HDDC2 HLA-E PAICS PTGES3 CRYZL1 DDRGK1 SREBF1 ATP5MF RPL13A COX7C HSPH1 TMEM60 THUMPD1 CKAP2 EIF5A DDIT4 PROM1 PAG1 TPX2 ARL6IP5 RPL35 STK17A CCNQ LSM12 C14orf119 ORAI3 SNRPD1 PIGP HMGCS1 PHGDH FASN ATP5F1C PPP2R5C PKM IKZF1 CES4A H3-3B PET100 ISCA2 MPLKIP AKR1B1 SCPEP1 UIMC1 PPP1CC CDKN1A UBE2C TSGA10 STAT6 IER2 HSPA9 NDUFA3 ARHGDIB NME1 PA2G4 HMGB1 KAT6B OCIAD1 TCF4 DDB2 PARP15 FH CREBZF KDM5A DCP2 SELENOW ALDOA TRAF3IP2 PGAM1 RAN SRA1 DNPH1 LDHA HLA-DQA1 POP7 CDIP1 SLC50A1 MTFP1 ADD1 NDUFS6 MT2A CCDC28A SORBS2 COX7A2L THOC6 PTMA HSPD1 TASL MIF RFC2 UBE2E3 MILR1 SSB ANXA4 IST1 COX6C MCRIP2 PCNX2 ANKRD13D TAF12 DYNLL2 POLR2A NUF2 CAPN1 UBXN4 VRK3 TRAPPC6B HNRNPA2B1 STK24 BBC3 SLC25A5 MS4A7 SESN1 BBX SLC38A5 CHCHD3 CHAF1B CCDC174 RNASET2 ARFRP1 HNRNPH3 RHOC DSTN IMPDH1 ELOF1 ELP5 NXT1 CHIC2 CETN3 RPL17 SNRPE POLR1G ANTKMT CHCHD2 CHMP2A EEF1G COMMD3 GLMN DPH5 SRP9 CTSC CCNB1 CFAP68 SDAD1 DDX54 TM7SF3 CHD9 NSUN2 SLC3A2 PSMG1 RAD51AP1 RPL32 CDK4 GNAS CDKN2D CYC1 ACAT2 NDUFA6 SSRP1 ANP32B CRIP1 CUL4A HMGA1 IER5 PTPRCAP LRRFIP1 GSDMD CCNA2 MRPL3 NUDC CHD4 HELLS FDXR ERH SERHL2 RCSD1 STK39 ZNF576 DBI

Column: 13073_2020_799_MOESM4_ESM.xlsx-TBL_REH_G2MS_XR-gene
Genes (735): CDK4 TECR MAML2 NR3C1 ATP5F1B SLC38A5 RPL14 PRDX5 RNASEH2B RPS18 H2AZ1 CSRP2 TKT FBXO22 TYMS CAST MCM5 RPL11 RPL24 NLRC5 NACA GDI2 SHMT2 ZRANB2 NQO1 DTX3L BST2 ATP5MK PSMC3 PUS10 HLA-DPA1 GSK3B HADHA PLK2 RANBP1 MED4 TMEM258 NDUFAF8 CCNG1 INKA2 PHF14 STK32B DUS3L NME4 RNASEH2A ARL6IP4 BIRC5 GPAA1 HLA-DRA UBE2C H1-10 COX5B YARS1 CCDC88A RPL38 CCDC146 COX8A CHTF18 FPGT GCSAM KDELR1 RPS21 EMB ANAPC16 ZNF385A PCBP2 VMA22 H2BC9 C20orf96 NUDT15 AP1S3 CYRIA C1QTNF4 SRFBP1 RAP2B XRCC1 MDM2 NTPCR TRABD HSPH1 IFI6 ORAI3 CCNB1IP1 SDHA TPT1 SMARCB1 TIMM50 HDGFL2 ACTR2 CYTL1 HMGB1 TRIB3 SREBF1 RPL35A CARS1 MT-ATP6 CIP2A MCM3 RCN1 IGLL1 RNASET2 DDB2 CCNB1 ACTB HIKESHI BAX MRPL37 RPL34 MAP4K4 COX5A GNG11 COX6C ZMIZ1 ZNF581 FDFT1 HSPA9 DDIT3 SLIRP IGFBP2 CFAP20 TIFA FUCA1 BCAS1 PARP14 RPL13A PTTG1 PTP4A1 WDR77 SORBS2 BTF3 POLR2A MTPN RPL39 CDKN2D NAA38 ANKRD16 FKBP8 HMGN1 MIF SNU13 GPX1 SLC25A6 PHGDH ANXA4 HSP90B1 TRIR CLMB NUCKS1 MT-CO3 MCRIP2 EFNB1 IKBIP XRCC6 GNAI3 RPL22 CTSL DDX19B ACTL6A PRDX2 DHPS RPSA2 SSRP1 CYTH4 ACAT2 TIMP1 SRSF10 YPEL3 RPS3 CRIP1 RPS13 UCP2 ASNS EEF1A1 QTRT1 CDC42 TSC22D3 NAP1L1 ATRX CD37 DPEP1 PDPK1 TOB1 CTDNEP1 CAMK2N2 AK7 CARHSP1 PCYT2 TMSB10 VAV1 HMGN3 HMGA1 MS4A4A KLC3 FDPS MFAP4 SLC25A38 NUBP2 ITM2B GART EI24 APEX1 RRM2B CERS4 RPL26 FTL EIF4EBP1 CENPV CENPW OLA1 TP53INP1 POLR2I SF3A2 MSMO1 TMEM39B KPNA2 RAD51C MSH6 DENND2D LYPLA2 PLAAT4 HNRNPF CCDC167 SLC25A5 MT-ATP8 HIPK3 EIF4G2 EBP COX7B UQCRQ RPS28 MYC SSR2 PPM1G SRSF3 ZNF254 HNRNPA1 CDC42EP5 PGK1 TTC1 NDUFA6 RDH11 HNRNPM CSK UTP3 NDUFA13 MTHFD2 DCP2 NARS1 APOBEC3C PFDN2 ATP5F1E AKAP9 OIP5 MYB C1QBP SHISA5 SRSF11 DYNC2I2 TTC3 LPCAT3 TNFSF4 ZNF668 RPS2 UBASH3B PTMA ENO1 TOP2A SMS HSP90AA1 RRM1 DERA CRYL1 RCAN3 CDCA7 FAS PAM16 EIF3L TRA2B MOCS2 IER2 H3C3 CALM2 PARP10 ACTA2 SERPING1 CUTA CENPP SLC3A2 PTEN PFN1 SKP1 PSAT1 TMED1 WDR18 HMGCS1 GSTP1 BANF1 TMEM50B TNFRSF10B NDUFAB1 ASTN2 H1-1 HLA-DRB1 PRMT1 HERC5 TMT1A FAU PKM POP5 NXT1 MED25 KHDRBS1 PET100 RPS15 PTPRCAP TUBB PRDX1 MS4A1 CCNE1 CKM CDK6 H2AC18 OAZ1 SFSWAP EIF1 TRAPPC6A RPS27L COXFA4 XBP1 MZT2B EHMT1 MSI2 GTF2H5 RPS7 DLGAP5 AARS1 TMEM161A FAM89A GNG2 ST8SIA4 ZC3H13 LIMD2 RPL39L FMNL1 EZR CHD4 PROM1 H3-3A FAM3A CHRAC1 MYL6 TNFRSF14 CYC1 ATP5ME MMP17 DRICH1 MMAB DNAJC21 TRNP1 NDUFA12 NRN1 NDUFA1 GCSH MVK RPS10 ID2 TSPAN4 B2M GSTK1 PA2G4 RETREG1 RPS8 MICU2 RPL10 NDUFS7 PIGF CDC20 TRIAP1 SEPTIN7 HELZ SLC7A5 CHCHD2 H3-3B ALDH2 ELMOD2 KIF11 PRRC2A ECHS1 MAZ TMEM243 RILPL1 PLAC8 IMP3 NFKBIA CSTF2T HNRNPDL PPAN NOTCH1 TRAPPC1 SELENOW SUB1 CHD9 RPL22L1 CD52 HDDC2 LAMTOR2 UNG COXFA4L2 UBE2M ZHX2 TMSB4X MYO10 PMVK HAX1 PGRMC1 CMBL RSRC2 RBM38 MAP2K2 RPLP0 PTBP3 XPC ABCG1 ETFB CLIC1 ZMAT3 MARCHF5 PCNP TMEM25 ATP2A3 SEPTIN1 SQLE SH3BGRL FHL1 GDE1 PIKFYVE FBXW4 RPL35 CROT SCAMP2 KYAT3 TMEM237 CKS1B PIK3AP1 PHPT1 GAPDH RPL36A MOB1A FSAF1 GABARAP IRX1 GADD45A COMT HNRNPA2B1 DPM3 EEF1B2 GTF2A2 EIF2S2 SH3BGRL3 MS4A7 UQCC1 RBBP5 PRXL2A SCNM1 PPIP5K2 NDUFA3 AP3M2 NPY CD247 RFC1 RPS11 NDUFB10 RPS25 DBI SOD2 HMGB3 PPIB DDX54 NASP H4C3 MT2A CALR SREBF2 ACOT2 PHB1 RPL7 CCT5 SRP9 PFN2 FBXO3 RPS20 RBMX CGRRF1 ATF4 CFL1 UTP4 PUF60 IER5 RPL5 ALDOA HLA-C ALG3 CAMK1D SNRPA GCC2 SMIM7 PPM1D FBXW7 HBS1L RPS6 TGFBR3L CPNE1 RPL23A HMGN2 RASSF2 CD70 RPL32 RPL30 SATB1 HADH ISG15 FADS1 ATF5 TRIM22 XAF1 NCOR2 SENP6 PRAG1 RPS15A HAAO PELO SLC35E3 PDLIM1 UQCRH TMEM107 FAM114A2 HIRIP3 PIK3R1 LAMTOR4 BCL2L12 COX4I1 ZDHHC12 CYREN CDKN1A NCAPH2 RPS23 H1-3 RAP1B TARS1 BSG TMEM256 PHLDA3 PPP1CA ZNF608 ASCC3 TM7SF3 DNTT RFTN1 CBX1 ASS1 HCST SRRM2 S1PR4 RPL37A TIMM44 FCGRT POLR2F HAUS6 VPS29 KIF22 PCLAF DUT LAMB4 COG4 CHI3L2 ARHGDIB SURF1 ATP5MC2 H2AZ2 STK17A CD47 CHID1 TUBA1B PRR3 ZFYVE27 FUS HINT1 ARHGAP29 AK2 RPL36 TMEM14C LAPTM5 FBXO5 RFC3 CHCHD3 LTB SNRPG ANKRD36B VASP PSMC1 ZCCHC7 TIMM21 VPREB3 NPM1 INSIG1 MKI67 TSGA10 EEF2 UBXN4 SNRPF GBA3 RCSD1 TUFM RPL37 LDHB RPL36AL SRM PLXNB2 CDC50A GNB1 SLC25A3 RPL41 KHDC4 BLOC1S2 AIF1 JDP2 UQCRB ELK3 VDAC2 TNF SFT2D2 NDUFA11 RPL6 SNRPB UBE2D2 ARPP19 HMMR SELENOH LDHA BBC3 GAR1 ATP5MC3 COX7C H2AX SUMO2 RBIS PEBP1 APOBEC3H SESN1 PCP4 ZCRB1 COX6A1 LPCAT1 ELOB MRM3 UBE2I TIGAR SPCS2 TBC1D10C PAFAH1B3 POLD2 RPL18A MRPS15 NUBP1 TNFSF9 YBX1 CALM3 CHML TIMM13 NT5C NUDT1 NICOL1 ID3 SFPQ WASF2 CMTM7 SORL1 PCK2 GRWD1 NUDC IGBP1 RACK1 ISCU DHCR7 DDX39A RPL23 TIPIN TLR10 DDT MRPL11 STMP1 FTH1 ATP1A3 TNNT1 TUBA1C SIGIRR PHF6 SPTBN1 SLC1A5 ATAD1 DRC9 LMO7 PDLIM2 DAZAP1 RPS29 CLTA PCNX2 CTSS PTGES3 PCNA RBX1 MPP1 OCIAD1 RPS19 ANKRD36C SLC35B3 RPLP2 RAD23A STMN3 ROMO1 PIK3IP1 RPL8 HLA-B MFNG RPS5 AEN CD72 NDE1 FDXR CORO1A CALM1 SNRPA1 AKAP12 PSME2 RPS27

Column: 13073_2020_799_MOESM5_ESM.xlsx-Blineage_Regulons-TF
Caption: across the B-lineage differentiation stages is shown in Fig. 2a (see also Additional file **5**)  Additional file 5: Table S4. Supporting information related to SCENIC analysis. Summary of regulons discovered in healthy BM B-lineage analysis (related to Fig. 2) and the related validation motif analysis results using pro-B ATAC-seq and regulon target gene analysis for PAX5, EBF1 and BCL11A, including respective ChIP-seq peak data used in validation. Summary of regulons discovered upon including ALL cell states and summary of statistical analysis comparing E/R+ to non-E/R ALL based on bulk RNA-seq (related to Fig. 5)
Genes (472): TCF7L2 ELF1 ZNF256 ZFP82 ERF TFDP1 TFEB NFYA MLXIP SMARCC1 CXXC1 CEBPA IKZF1 ZNF883 FOXN2 FOXK2 TBP ZBED1 HSF1 ELF2 NFIB ZNF740 ZNF546 SOX4 KLF12 HIVEP3 PRDM1 SMAD5 SMARCC2 SSRP1 KLF4 ZNF135 ZNF341 KLF5 KLF3 ZNF562 FOXN3 ZNF502 ATF6 ETS1 MAZ ATF2 ZNF569 NR1H2 ZNF548 ZNF775 CREM SMAD2 IRF9 ZNF384 KDM5A PRDM15 PKNOX1 ZNF90 DEAF1 HOXA6 SP1 NR4A1 PPARD EGR1 IRF2 HOXA9 ZNF222 TCF4 ZSCAN5A ZNF101 ZNF611 PBX3 MGA LYL1 CREB1 HOXB2 RORA IRF7 NR6A1 ZSCAN12 TBPL1 ZNF528 JUND STAT4 MTA3 CREBL2 NFATC3 ZNF577 XBP1 CLOCK ZSCAN21 ZNF771 MXD3 ZNF460 NFKB2 ZNF182 STAT5B FOXJ3 ATF1 ESR2 STAT2 ZNF799 HES1 BBX JUN ARID5B E2F8 ZEB1 ZNF559 RARA TBX6 RFX7 NFIC SP4 MBD1 ZNF362 ZNF175 KLF7 HOXB6 ZNF552 HMGA1 ZNF585B HIF1A SNAI3 THRB FOXO1 BACH1 ZSCAN16 MXI1 YY1 NFE2L2 ZNF782 MNT ZNF76 ATF6B KLF2 ELK1 ATF3 FOXP4 IRF1 RUNX2 ZNF879 ZBTB33 ZNF22 ZNF275 ZNF71 REL ZSCAN2 BCL11A IRF5 E2F6 ZNF154 ZNF695 TRPS1 E2F3 POU2F2 ZNF37A NFE2L1 ZNF121 FOXJ2 ZNF284 ZFX ETV6 ZNF583 MYBL2 ZBTB7A ZNF43 ZNF227 ZNF467 USF2 ZNF619 FOXO3 KDM5B DNMT3A BCL6 RXRB ZBTB4 ZNF501 ZBTB14 ZNF670 ZXDA HINFP HOXA7 HOXB5 FOXM1 ETV5 ZNF841 ZNF718 NFIA ZFP62 ZNF107 ZNF16 CEBPG E2F2 FOXP1 CIC ZNF84 ZNF44 LEF1 THRA NR4A2 CNOT4 ESRRA POU4F1 ZNF749 ZNF420 ZNF85 ZNF521 RFXAP ZNF148 ZNF713 HSF2 NR3C1 GATA3 DDIT3 BHLHE40 RFX2 HOMEZ CREB3L2 ZNF335 HMBOX1 NFE2 VEZF1 EBF1 ZNF625 NFYC ZNF836 ARID3A ATF4 YBX1 TGIF1 IRF4 ZSCAN25 ELK4 ELF4 NR2C2 NFAT5 HMGA2 SMAD7 TSC22D4 JDP2 ZBTB17 RUNX1 CEBPB STAT5A KLF8 ZNF429 HOXA5 ZNF768 RFX5 TFEC ZNF554 STAT1 ZNF880 SPIB HIVEP2 NR2C1 E2F1 ZNF263 AHR MXD1 THAP11 ZNF66 ZNF557 ETV3 PAX8 GFI1B ZNF143 ZNF441 MXD4 GLI4 ZEB2 FOSL2 KLF13 PAX5 SREBF1 BATF SATB1 ZNF329 ZNF32 ZNF513 ZNF524 ZNF48 ERG JUNB ZNF217 TFDP2 STAT6 SOX12 ZNF236 NR1D1 ZNF594 ETS2 RELB SRF RCOR1 GTF3A ETV2 FOS ZFY ZNF667 ZNF641 PLAGL1 ZFP28 HHEX SP2 ZNF230 FOSB RREB1 ZNF431 HES6 ZNF445 HOXB4 ZFP30 ZFP64 SMAD4 RFX1 ZBTB35 CTCF ZNF337 MEF2D ZBTB7B VDR HESX1 IKZF2 E2F7 MECOM GMEB1 SPI1 HOXB3 ZNF678 HIVEP1 ZNF333 KLF11 MLX ZNF274 FOXK1 NRL ZNF430 TFE3 ZNF75A TAL1 NFATC1 ZNF331 CREB3L4 MEF2C UBTF SP3 NR2F6 ZNF563 KLF6 ZNF189 NFKB1 TCFL5 NCOR1 MYB ZNF81 MAFK RBPJ PATZ1 MESP1 ARNT MYC ZNF639 ZNF35 NR1H3 ZNF629 NR1D2 ZNF358 ZNF787 ZNF296 BACH2 SHOX2 NRF1 BCL3 STAT3 BHLHE41 IRF3 KLF10 ZNF354B ZNF319 MEF2A PBX1 ZNF721 ASCL2 ZBTB24 NKX2-3 ZBTB2 HOXA10 ZXDC ZNF470 CREB3 ZNF717 ATF7 DBP KLF16 RFXANK KLF9 NKX3-1 SP100 HLF CEBPD TCF3 ATF5 RELA MAX ZFP1 ZBTB45 ZNF605 POU2F1 THAP1 NFATC4 ZNF92 BMAL2 E2F5 E2F4 ZNF789 SMAD1 ZNF701 MAFF TFAP4 MEIS1 FLI1 MZF1 ZNF600 ZNF394 CUX1 BMAL1 ID1 FOXO4 TP53 HOXA3 GABPA ZNF91 SREBF2 GATA2 PPARA ZBTB16 USF1 ZNF585A CREB5 ZNF208 NFE2L3 RUNX3 TCF7 NFATC2 AEBP2 ZNF354C ZNF596 ZNF558 ZNF615 ZFP3 NFIL3 TCF12 E4F1 TGIF2 GFI1 YY2 MTF1 ZNF699 HIC2 GMEB2 ID2 ZXDB ZNF219 ZNF532 RXRA REST RFX3 TAF1 ZNF195 MAFG MYBL1 ELK3 IRF8 NFYB

Column: 13073_2020_799_MOESM5_ESM.xlsx-ALL_Regulons-TF
Genes (516): ZNF362 IRF7 ZNF836 SMARCA5 MGA KDM5D ZNF184 ETV3 BBX ATF6B ASCL2 ZNF468 ZNF230 HSF1 ZFP62 NFE2L2 UBTF NRL CREB3 ZNF441 ATF7 TFEB NFIL3 ELK3 KLF4 FOSL2 FOXJ2 ZBTB4 IRF4 RBPJ E2F5 ZNF114 ZNF107 ZNF700 ZNF772 SP1 ZNF429 ZNF585B RFX7 TFAP4 ZNF264 E2F1 ZNF217 ZNF710 CEBPA ZNF354A BACH1 ZNF155 NR4A1 ZNF682 NFYC ZNF660 USF2 POU2F1 ZNF133 ZNF740 STAT5B IRF1 HMBOX1 ZNF257 KLF9 IRF5 TCF12 ZNF814 TFAM ZNF219 ZNF319 MYC STAT5A NFE2L1 SOX4 ZNF304 ZNF408 E2F2 BCL11B ZNF583 KLF16 E2F7 HIVEP1 ZNF208 TCF4 ZNF358 ZNF639 ZNF407 FOXO1 NR3C1 ZNF33B ZNF121 ELK1 ZNF699 ZNF563 TCF7L2 ZSCAN21 ETV6 ZSCAN25 CREB5 ZNF256 ZFP91 ZFX ARID5B TFDP1 ZNF324B ZSCAN29 RCOR1 STAT4 ZBTB6 SP3 ZNF397 ZNF430 THAP1 TFDP2 BCL11A ZNF227 ZNF579 HOXA9 ZNF695 ETS2 ZNF773 CREB1 ELF2 JUNB FOXN3 ZNF35 ZNF174 MXI1 ZKSCAN3 ZNF550 SREBF2 SREBF1 ZNF354B IKZF2 ESRRA CREB3L4 PBX1 ZNF596 RFX3 CREM ZNF69 RUNX3 REST ZNF236 ATF6 ZNF667 ZBTB16 RREB1 TCF3 CUX1 ZNF30 ZFP3 ZNF554 XBP1 CEBPD ZNF281 PLAGL1 ZNF263 ZNF331 ATF3 MAFG ZNF267 FOXO4 ZNF670 ZNF90 HBP1 ZFP30 HIF1A JDP2 ELF1 ZNF557 ZNF584 ZNF691 MEF2C ZNF44 THAP11 ZNF345 ZKSCAN1 LEF1 RELA ZBTB11 NFKB2 ZBTB7B KLF3 EGR1 ZNF569 ZNF398 KMT2A SNAI3 ZNF341 ZBTB7A BMAL1 STAT2 ERF ATF1 ETV2 NR1D2 E2F6 PAX5 ZNF546 ZNF485 TP53 TBP CREBZF ZFP1 ZNF844 LYL1 MLX VEZF1 KLF7 ZBTB17 ZNF282 ZBTB49 IRF3 BCL3 HINFP HOXB4 ZNF713 POU2F2 E2F8 ZNF561 ZNF611 ZNF335 ZNF84 ZBTB2 IKZF1 ZNF829 HESX1 KLF6 ZNF775 NFYA ZBTB24 ZNF70 NFAT5 ZNF431 ZNF284 FOXN2 ZNF384 HHEX ZNF77 GATA3 E4F1 NFIA EBF1 PRDM1 KDM5A ERG ZNF846 JUND ZXDA ZSCAN30 ZNF317 ZNF496 GFI1 ZNF787 PLAG1 ETV5 MEF2D ARID3A ZFP90 KLF13 ZNF202 AHR ZNF551 ZNF74 HIVEP3 ZBTB37 ZNF443 MAZ RFX1 ATF4 ZBTB33 ZNF778 ZEB1 BATF SP2 ZNF627 FOS ZNF266 ZNF768 HES6 NR1H3 ZNF148 FOXO3 ZNF791 SOX12 MLXIP ZNF792 FOXJ3 ZNF445 SMARCC1 KLF12 ZNF28 FOSB ZNF524 RFX2 ZNF136 RUNX1 ZBTB40 RFXANK FOXP4 ZNF672 CREB3L2 ZNF37A KLF10 ZNF224 RFX5 ZNF493 PKNOX1 FOXM1 GABPA ZNF440 ZNF444 ZNF439 ELF4 ZNF629 GTF3A ZNF71 MTF1 YBX1 ZNF189 FOXP1 YY1 ZNF765 CLOCK ZNF286A FOXK2 NFKB1 NFIC DEAF1 ARNT ZNF143 ZNF48 ZNF746 ZNF559 PRDM4 TBX6 ATF2 ZNF101 ATF5 ZNF81 ZNF426 ZNF329 GMEB2 SMAD1 SRF IRF8 MYBL1 ZHX1 KLF8 RXRA STAT1 CEBPB KDM5B ZNF513 NFATC1 ELK4 PBX3 ZNF75A ZFP64 POU4F1 ZKSCAN4 NR2F6 SMARCC2 NR2C2 BCL6 ZNF432 ZNF226 ZNF85 HIVEP2 NFE2 NR1H2 ZNF22 ETS1 MXD1 ZBTB14 ZNF287 E2F4 RUNX2 ZNF467 TAF1 MTA3 PPARA USF1 ZNF669 FLI1 ARID5A ZNF689 HOXB2 ZNF461 ZXDB ZNF671 SMAD4 KLF2 ZFHX3 STAT3 ZNF32 NR2C1 ZNF841 NFATC2 RARA MYBL2 ZNF784 SPI1 CTCF MAFK ZNF273 ZNF250 CNOT4 ZBTB45 HSF2 NFYB ZFP69 JUN TGIF2 ZNF134 TFCP2 ZNF594 ZNF580 MYB ZKSCAN5 ZNF619 ZBTB18 ZNF548 ZNF16 PRDM15 SATB1 DDIT3 GFI1B SMAD3 ZNF91 PURA CREBL2 ZBED1 SPIB MAX SMAD5 ZBTB43 CEBPG ZNF254 ZNF92 ZNF845 TBPL1 MXD4 ZNF586 IRF9 ZNF595 ZNF350 PATZ1 ID1 ZNF665 KDM2A ZNF324 ZSCAN16 ZNF320 NCOR1 ZNF605 ZNF568 ZNF624 UBP1 MNT MEF2A FOXK1 NR1D1 ZNF780B GATA2 YY2 GMEB1 ZNF419 BHLHE40 THRA ZNF786 HMGA1 MXD3 RORA ZNF154 TFE3 SP4 RXRB ZNF502 E2F3 MAFF PPARD ZNF76 IRF2 SNAPC4 ZNF581 NR4A2 STAT6 RELB ZNF274 HOXA10 ZNF135 ZNF646 ZNF343 DNMT3A TGIF1 ZNF714 ZNF585A NFATC3 ZFY ZNF234 TRPS1 NFIX TCF7 NRF1 DBP MZF1 ZNF354C TCFL5 BACH2 ZNF93 ZNF552 KLF11 REL ZNF681 NR6A1 ZSCAN5A TAL1

Column: 13073_2020_799_MOESM5_ESM.xlsx-RegulonTargets-Regulon
Genes (414): DENND2D ZNRD2 TNF CD79B BRD4 P2RY10 DYNC2I2 HSPA5 ASXL2 BDH1 ARPP21 CHST15 ZHX2 CD22 XPNPEP2 TCL1A BLCAP LAPTM5 TFEB TTC7A CAMK4 APEX2 ZMIZ1 YWHAZ TCF7 CD52 FUCA1 MEN1 DDX10 TMEM263 RIC1 FAM234B CLINT1 ST3GAL1 SPTAN1 MEF2D SOCS2 ZC4H2 DYM PBK XIAP ATP2A3 ZNF775 PNPT1 STIM2 DUSP12 RCSD1 SLC44A2 MACROD2 WFS1 FCRLA NUP205 FBH1 TRAF1 L3MBTL4 GDAP2 LINGO3 MAPK7 POU2AF1 KIAA0232 ATAD2B TP53INP1 RHOH ERO1B VAV1 BLNK EBF1 MS4A1 TIGAR NINJ1 EZH1 CDHR3 ARMC8 KATNA1 CASC3 WDFY4 FAM110A PPM1K CIITA CFAP73 PCNP INPP5B ZFP36L1 FAM3C TNIP2 DAXX MEF2C GTF2E2 PCGF5 SEPTIN9 MSRA AFF3 ORMDL3 NR2C2 GFOD1 MAPK3 SLC44A1 ZBTB33 EZR STRN4 BLK NUCB2 PPP1R16B ARPC5L CXCR4 UBE2S IGLL5 E2F1 PCDH9 USP3 GRK5 CAMK1D ENG TRABD PHC1 WTAP MAP4K4 HLA-DQA2 USP12 EIF3B YWHAG ZC3HAV1 CEP68 IKZF3 KIF18B PRMT5 MKI67 MDM4 TMEM38A IKZF2 SELENOI FAM53B TCIRG1 ZFYVE26 CCND3 C19orf47 GPR65 PSD4 TLNRD1 FAM107B ATXN1L STX7 ADNP2 PLCG1 FOXN3 KPNA3 NCF1 RBBP6 HIVEP2 N4BP3 NUP160 TEX261 PYM1 UAP1 DOK3 PSKH1 EFR3A HIP1R EIPR1 TUBA4A MOSPD1 CLTC IVNS1ABP NADK LIMD2 ORMDL2 TTC39C BCL2L1 DYNC1LI1 TST STK38 PIK3AP1 TSPYL4 ICE2 UNC93B1 BFSP2 DDX6 POU2F2 BACH2 PSMA6 HIVEP3 ZNF438 NECTIN1 HLA-DRA NKIRAS2 GALNT14 LSR RNF216 DCAF12 TAOK2 SLC25A40 BARD1 DUSP2 TXNDC9 LEAP2 CREB3 KLHL14 AHDC1 CELF1 SNX2 IRF4 ELF2 UNC119 PIK3CD CBX4 HMBOX1 HDAC5 ETS1 MSL3 PHC2 BRWD3 BTBD3 TRIM2 VPS26B PARP8 TJAP1 LCLAT1 TBC1D1 QRSL1 CD96 ARHGAP27 HS3ST3B1 CBL RBM38 CRLF3 LMNB1 IRAG2 FAM168A CCL4 PPP2R5E SSBP2 ZNF608 ARL4D LEF1 WASF2 AKAP1 VPREB1 MID1IP1 PPM1D RAG2 PEA15 STRBP SGSM3 S1PR4 TOP2B CD38 CLMB CRMP1 GNG7 MARCKS RGS2 ALKBH8 LONP1 SPOP RELA NEK6 NR4A1 BANK1 CAPN3 TPX2 GTF2A1 PISD TSPAN14 TIFA ANKRD11 DHRS3 MCUB RAPGEF1 HK1 SLC37A3 ZDHHC7 UBAP2 DBN1 FGD4 ATP1A3 INPPL1 STK11 FBXO28 RHEBL1 CD19 NEXN ALG6 LCK USP49 SNX22 BTG1 IL12RB2 ZNF587 HERC1 AEBP1 PDE4B LRP10 SLC25A19 SLC71A1 UBASH3B USF1 GLUL ITSN2 PAX5 CD72 E2F7 FYN CTNNBL1 TBC1D5 ATG5 GINS2 ZEB2 EPM2A DVL3 FUT8 MYB PPP6R2 TSC22D3 PAG1 WIPF1 GPR18 BAZ1A IQSEC1 THUMPD3 MED10 ZNF318 GPSM1 RHBDD1 RAD54B LY86 DTX1 MED24 CLCF1 CMIP CWC22 LRRK1 DEDD COP1 KATNAL1 RNF144B PLCB3 KLC1 IRAK1 DDX47 CNOT2 ACACA ABI1 GPM6B CLIC4 ZC3H7A PDLIM1 LBH RNF6 MBNL1 CDKN2A QTMAN IRF2 PDXK NRF1 MPRIP MCRS1 KIF3B ITPRIP MEF2A SAR1A PLCG2 SLC35D1 CTCF ATXN7L3B TSPO ABAT OSBPL11 MED25 PJA1 ZNF76 PFDN1 NR3C1 ZCCHC7 ZNF28 SASH3 IL16 FTSJ3 GADD45B PIM3 FANCG COQ5 NBR1 PREB MELTF AKAP12 GTSF1 SH3PXD2A UGP2 MYL4 ZC3H7B CPT1A POLD4 PGAP2 HRK ZSCAN2 SUCLG2 SPTBN1 AKAP5 NUP210 ZNF384 UCP2 PAK4 MGAT4A TBC1D10C SLC60A2 IMP3 SERHL2 PRDM2 FGD6 STX18 SRF IRF1 IL7R PPP1R10

Column: 13073_2020_799_MOESM5_ESM.xlsx-RegulonTargets-Regulon_1
Genes (47): PIM3 PPP3CB TLE4 RNF43 METTL2A FHIT BCL2L1 TRABD AKAP12 TRIM38 POU2AF1 SSBP2 PRKCH LTB CD79B CMTM8 MEF2C CD9 CD79A TMEM263 IGLL1 TGIF1 FBXW7 UBASH3B SCARB2 GFI1 ZNF775 TLNRD1 RAG2 SEPTIN9 ERGIC1 KIFAP3 MME PAG1 ANKRD16 GLRX TSPAN14 PAX5 ZCCHC7 VPREB1 ITGA6 PTPRE TSC22D4 S1PR4 CMTM7 SH2D4B EBF1

Column: 13073_2020_799_MOESM5_ESM.xlsx-RegulonTargets-Regulon_2
Genes (128): BMP3 RGS16 CD37 FCRL1 TMEM131L KANK2 PIK3C2B N4BP3 CEMIP CD72 MTSS1 MARCHF1 CCDC112 CD79B ESR2 NFKBID S100A10 KLHL14 LBH H1-2 CXCR5 TTN MYL4 P4HA2 P2RY10 ANXA2 BCL7A MICAL3 DTX1 FCRL2 LRP10 BEST3 IKZF3 FBXO25 TRIB2 HRK CD40 HES6 SEMA4B BACH2 APBB2 FCRLA DUSP5 CCDC69 ARPP21 MARCKS KLHL27 MYO1C NCF1 DNASE1L3 WWC3 P2RX5 SP140 GPR183 CHLSN RHBDF2 BTG1 CD19 ABCB4 TIFA PCDH9 CD9 LY86 CRIP1 IL10RA FCGR2B TLR10 HCK ANK1 TLE1 STIM2 SNN ADAM23 CNR2 FGR IGLL5 SERHL2 CHD7 UCP2 PIP5K1B AEBP1 MYO3A VAT1L SNX22 RGS2 PNOC ABHD15 LIMD2 PLEKHA2 KMO CAMK4 ALOX5 NSMCE1 CPM ECE1 PDLIM1 PHACTR1 MS4A1 ST14 POU2F2 EPB42 BLK CFAP73 CDKN2D RALGPS2 CAMK2D SYVN1 CDKN2A IRF4 NEIL1 TOX2 BCL11A RHOH IKZF2 SIT1 RASA3 CDHR3 ISG20 WNT10A NPPC LYN PIM2 MEGF11 AFF3 APOBEC3B BIK CLMB TAX1BP3

Column: 13073_2020_799_MOESM5_ESM.xlsx-RegulonTargets-Regulon_3
Genes (746): HEMGN CDHR3 ITGB1 SORL1 LYN CEBPG PRAM1 CD19 RGL2 P2RX5 LPP UTP3 DCAF1 NFKBIL1 ADAM28 PRRC1 CORO1C DNAJA3 ASRGL1 CRHBP SEC24C GAN IRF4 CITED2 TRMT61A BDP1 ACOT7 SLC38A10 PRDM8 STAMBPL1 TNFAIP8 VPS39 NDFIP1 ZNF592 ARHGAP9 ITGB7 TSC22D1 SCN3A CD96 CBFA2T3 ARID5A NSMCE1 LEAP2 PRKAB1 DYNLT1 ZNF711 ADAMTS6 B3GALNT1 ST3GAL2 MAT2A RELT SNX18 JAML EREG NFKB1 ATF3 PCGF3 TMBIM1 CCR6 PTPN6 LMNA GAPVD1 GAPT PPARA SLC39A10 CHST10 ZC3H12C CHID1 NFKBIZ MFHAS1 KMT5B RNF152 CAMK4 RETREG1 CELF1 NOB1 CMIP CDH26 CLSTN3 PTPRD SPATA20 UNC119 PLXNB2 UBN2 B9D1 IFI44L ZNF333 PIP5K1B PATZ1 CAVIN1 SPACA9 FCRLA GNPAT IGFBP2 VOPP1 CNIH3 ADNP XPNPEP2 ACACA UTP4 ARHGAP18 ARHGAP25 HRH2 POLQ SYTL1 TFIP11 GIT1 GPR107 AMMECR1 HES6 N4BP3 STRN3 UBASH3B NTAN1 MSL3 STRN ATP9B TRAF7 VSIR RUFY3 RARA STARD3NL CFL2 MMP28 FBH1 DAAM1 CXCR5 ARMH4 FYB1 SHCBP1 SPNS3 SOX12 RASA4 ZFYVE19 CSTF2T ZNF385A FKBP5 ZNG1E PTPRC CDIPT TMEM185B MN1 MYH11 ROBO4 PTER P2RY10 ST3GAL1 MARCKSL1 ID1 HLA-DMB SP1 PTGER2 AGTRAP APBB2 PARP14 ZNF75A PBX1 SETD7 TMEM17 MAP3K4 RAB1B SCARF1 PRR7 AFF3 CEACAM21 TAX1BP3 PHTF1 KIAA0040 UBE2V1 GHDC MEIS1 CYRIA PRCD NEGR1 PHF12 ATP8B4 INTS9 GAS2L3 NCF1 KIF3B ETV6 LRFN2 KLHL28 ZNF28 CCDC112 GSTM4 GPD2 ZBED3 FAM20B PUM1 TUBE1 TRIM44 SERTAD2 MARCHF1 DFFA PLSCR1 APOL1 KLHL20 ALG9 ZC3H12D KLF9 MTMR2 CSNK1G1 TRPV2 SPRY2 ELP3 RERE DGKA PRNP LPAR6 PFAS PIK3C2A PAQR3 ARRB1 RCAN1 H1-4 TLR7 MPO CCDC69 ITGA9 AFTPH NAGK RHBDF2 CXCL8 IPMK EIF4G3 ZNF217 FCRL5 MED14 CSGALNACT1 PDE12 ITPKB CPD DDX6 SLC45A3 PYM1 MNDA TFDP2 TNRC6A VASP EDEM3 TOB1 STK40 TAF13 PRPF40B GSDME RNF141 STAP1 PTPN9 ESRRA DAXX ERCC6L RNF44 BACH2 CBX4 ZNF395 MBOAT1 MYO1C TIMM23 APOBEC3B AP2A2 YKT6 GIMAP4 C1orf21 AMBRA1 EPB41L2 TMEM181 CAMK2G TSPAN5 TOX2 ZNF521 PREX1 CTDNEP1 PARP9 USP8 RANGAP1 FSTL1 MCM8 SUPT6H BLK NF1 PTPN22 SMAP1 ERCC5 NFE2L2 ZNF76 CCDC159 MACROH2A2 IGFBP6 CD200 SCAMP1 USP32 GNG11 FBXO25 PITPNC1 AFF4 LXN CA1 ORC2 ICAM1 BEST3 TANK ARFIP1 MAPRE2 PJA1 CXorf38 UBAC1 TMEM69 NEK6 CD9 CPM RHOF SDF2 TADA3 HIVEP3 GOSR2 TMEM156 PAQR7 TIFA BAALC ELMO1 ATP6V0A1 RASSF2 TLCD5 ID3 ZNF227 UBL3 CLTC RAB35 OAS3 TRAT1 REEP4 NLRP1 LSG1 GIPC2 F11R NMT1 UBR5 LTA GCHFR MACIR SPSB1 CASP10 DNAJC12 P2RX1 MAP3K1 MNS1 TMEM53 BLCAP CHLSN CDC5L NHERF1 ADCY3 RHOH NAV1 KAZALD1 ZNF710 UCN MTF1 OTULINL RAG1 SH3TC1 PACC1 BIRC3 PCDH9 DEDD MAP4K1 LRP10 CD36 IL17RC PGM5 TGIF1 ZBTB33 UCK2 VILL LYZ MED29 MARK2 MYEF2 SLC44A1 FCER1A ARHGAP26 C12orf42 SEMA4A FLT3 DNAJC25 VPS54 CAMK2D GK5 PRR12 PRSS1 PPM1N SIRAL2 CLCC1 BCL11A TXNRD1 CLASP1 CDKN2A CLOCK UCP2 DYRK1A PLCB4 PPP1R3B PEX6 TNIP1 TRIB2 FCRL2 RCN1 CIT PDLIM1 ELK3 L3MBTL3 MDK SLC43A2 RGS2 KDM6B KDM5C GRN COMMD5 LIPA POP5 TNNI2 NAF1 CRIM1 INTS6 MLC1 TBC1D23 PARP8 EPB42 C1orf54 EP300 ULK1 TOX TAF4B NIT1 SLC25A22 GALK2 SLC39A8 PPTC7 BCL2A1 GUCY1A1 FRMD4B SPATS2L RNF19A ARHGEF9 NRGN NUFIP2 SMOX RGS14 GK RAB13 KTI12 METTL13 JAM3 DLG1 CYLD GADD45G REL ERBIN ARHGAP15 SOCS5 SKAP2 SOCS1 FUCA1 HPS1 QTGAL NEMP2 NCLN GIMAP1 ACOT11 TLR6 RFX7 TMEM91 EPSTI1 TMEM63A ZBTB2 TBC1D10C NEK9 LIMCH1 CHUK POGZ XAF1 AEBP1 CTBP2 CTNNBL1 GFI1 APOL6 PLPP5 G6PC3 AKAP12 FHIP2A CWC22 PLAGL2 SDK2 FOXP4 GCH1 BCL2 CHMP1B STIM2 DENND4B PIM1 IL13RA1 ALOX5AP SH3BP2 ZBTB11 LRIG1 PEX13 B4GALT3 DEPP1 BIVM ESR2 DTX3L BMP3 PIGL ASAP1 LCLAT1 VPS26A ZBTB7A DOCK5 ELAPOR2 MAN2A2 ZNF470 COQ3 VPS26B FGFBP3 ZKSCAN1 CD37 ADD3 NCOR2 OXR1 SERHL2 CD300A GABARAP RALGPS2 SH3RF1 ARPP21 NLRP3 AKAP13 NFIA ZHX2 CRLF3 HERC2 ZNG1F PRMT9 TNK2 FLOT1 ARPC1B EMP1 GLIPR1 TBKBP1 HS3ST1 CFAP73 GNAI1 FOXO3 DSTYK VAV1 EPS15 TMEM150C TLE1 SH2B3 ATP7A ABHD15 ZNF846 RNF144B RC3H1 ATP1A3 NPTX2 PHF20L1 EIF4E3 PBX2 F13A1 KEAP1 TBC1D5 LPCAT2 JUNB SIT1 CD72 E2F1 GNAI2 ADGRG1 AGPAT1 MACROD2 RABGAP1L PIP4P2 EIF5AL1 SLC46A3 RHPN1 HK2 CLMB IQSEC2 MAP2K3 FXYD2 ESAM ANXA1 FGR TNFSF4 DAPP1 EXOC4 SLC39A14 CREBL2 GPR183 RHOBTB1 ATP6V1C1 LMO2 HMOX2 LBH IL7 ERF ZFHX3 B3GNT2 TSPOAP1 NR4A2 SMG5 CST7 TMEM208 USP18 ZRANB3 JMJD1C TBC1D1 SAMTOR RNF149 GZF1 HIPK1 RHOBTB3 HERPUD2 HCK BTG1 G6PD TMCC1 TEX264 STOM PLXNC1 WSB2 ZNF827 RPS6KA3 PHACTR1 SPOP CARD11 TLK2 YES1 PFKFB2 LY86 AKT1 IL1B ADIPOR1 KLF7 LPXN SIAH1 NDRG1 XRRA1 EXOSC7 ARMCX3 H1-2 ANXA2 LYRM1 SYT11 NEURL1B RP2 AHNAK TIPE2 MYCT1 AMPD2 IGSF10 L3MBTL2 S100A10 CHIC2 VPS8 PTMS DNAJC14 CTNND1 ITPR1 ZNG1B ANKRD46 CDH2 SERPINE2 ASXL1 SLK SRPK1 LIMD2 MAP4K2 PLOD2 ACP5 MYL4 GFI1B LRRFIP2 P2RY14 LTC4S IMMP2L ELOA TLR10 PELI2 MAP2K5 OTUD5 TIMM29 PISD BAZ2B ARHGEF2 TMEM229B IGLL5 SEC14L1 NPR3 SRFBP1 EDEM1 EHBP1 KLHL8 IL10RA FCMR CPAP TMC6 RASSF3 SAMSN1 CES2 APOL2 ZFC3H1 RFTN1 HDAC7 PLEKHA2 NAPA ATP2B4 ST3GAL6 TMTC3 AOAH RNGTT DTX1 KLHL5 FHOD1 MEX3B CDC37L1 LRRC8B CBL TRMT1 PPM1K HM13 PHF6 RELB RAP2B CYBRD1 LPIN1 ORC4 TMEM131L PIP4K2A UBE2E3 RRP12 STAT5A ACO1 SLC66A2
